Paper: PMC3527342
Source: Rummagene, which extracts columns of genes from supplementary tables. Genes are given as human symbols even where the study used another organism, and not in the table's order.

Column: pntd.0001966.s006.xls-Supporting_Table_2_txt-Unnamed_1
Caption: subjects with DF1 and subjects with DSS on fever day 3 (Fig. 5A and **Table S1**)  Transcripts that are associated with differences between primary DF and secondary DSS on fever day 3 (FDR<20%). (XLS)  Click here for additional data file
Genes (238): ACO2, ACTR10, ACTR2, AFMID, AGA, AHI1, AHSA1, AIF1, AKR1B1, ALDH18A1, ALG14, ALG9, ANKRD26, ANO6, ANXA11, ANXA4, ARL6IP5, ATF3, ATF4, ATG3, ATP6V0B, ATP6V0D1, B9D1, BBS2, BCKDHB, BCL2A1, BCL2L12, BLM, BRI3BP, CAPZA2, CARD16, CARS2, CASP1, CASP4, CBR1, CCNL1, CDC25A, CDC42, CDKN1C, CDRT4, CEP55, CEP83, CHPF, CLCC1, CLCN7, CLINT1, CNIH4, CNN3, COBLL1, COMT, COPB1, CORO1B, CPED1, CTSA, CTSC, CXCR4, CYBB, DIP2C, DLG5, DNAJB2, DNAJB6, DNAJC10, DYNLT1, EGR1, ENG, ENOSF1, EPB41L3, ESR1, EVA1B, EXO1, FAM86B1, FCHSD2, FICD, FLOT1, FNIP2, FRAT1, GAL3ST4, GBP1, GET1, GIMAP8, GLCCI1, GLUL, GLYCTK, GMPPB, GNG11, GOLM1, GORASP2, GSTO1, GSTZ1, H2AC18, H2BC12, H2BC13, H2BC21, H2BC5, H2BC9, HBE1, HBEGF, HDAC5, HES4, HLA-DPB1, HLX, HSPB1, IER5, IFI30, IFNGR2, IGF2BP3, IRF4, IRS2, ITM2B, ITM2C, KBTBD6, KIAA0513, KIF11, KLF4, KNTC1, LAMP2, LEPROT, LGALS3BP, LYL1, LYRM4, LYZ, MAGED1, MBOAT7, MEGF9, MLEC, MMD, MOB1B, MOXD1, MSRB1, MTG2, MTMR11, MTPN, MTUS1, MYBL2, MYL12B, MYOF, NAP1L1, NBPF10, NCAPD3, NCOA4, NFE2, NFX1, NPC2, NUP107, NUSAP1, NUTF2, OLIG1, OXSR1, P2RX7, PAIP1, PAIP2, PALB2, PBX2, PCLAF, PDIA5, PDLIM1, PEX11B, PLCB2, PLEK, PMM2, POLE2, POMZP3, PTPN12, RAB23, RAB32, RAB40B, RAP1B, RBFA, RIPK2, RIT1, RPL13A, RPN1, RRAS2, RRM1, RRM2, RSBN1, RUFY1, RUSF1, S100A11, SAMM50, SAP30, SAT1, SDCBP, SDSL, SERPINA1, SETX, SFXN2, SH2D3A, SHMT1, SHMT2, SLC25A23, SLC26A2, SLC30A5, SLC31A2, SNAP23, SNN, SOD2, SPATC1L, SREK1, SSR3, TBPL1, TCF19, TGM2, THBS1, TLR2, TMBIM1, TMEM218, TNFSF10, TNFSF13B, TOMM70, TPGS2, TPM1, TPM4, TRAM2, TRAPPC6A, TRIM69, TRIP13, TSN, TSPYL1, TYMS, UAP1, UBE2F, UBE2J1, UBE2L6, UNG, USP36, VCL, WARS1, WARS2, WDR76, XPO7, YWHAB, ZBTB5, ZFAND2A, ZFAND3, ZFAND5, ZKSCAN2, ZNF106
